Paper: PMC13731104
Gene lists read by software from the paper's tables and supplementary files (Rummagene). Names were converted to human gene symbols, whatever the organism studied; row order is not kept.

Column: Table1.xlsx-T1D-C-Gene_Symbol
Genes (90): TMCO1 GCK MICAL1 VWDE CROCC PKMYT1 HLA-DPB1 FGFR2 HLA-F TRIM61 SLC12A7 ARSG PNKD PRKCE CDC42BPB ATP10A PRDM8 DGKD PGGHG MSLN ENOSF1 OR2AG1 RAMP1 DOCK1 TMPRSS6 MGMT NECAB3 ANK1 KCNJ10 SCHIP1 MFHAS1 SNPH TENT4A IGF2BP1 ANXA11 FAM13C GRK7 FLII KIF17 CTTNBP2NL KASH5 SLN DOK6 WDR45B RSPO3 BLK DUSP22 SPICE1 HSPB6 PCNT RGS14 ARHGEF18 REPIN1 SCN4B PWP1 KIF25 DNAAF1 DNA2 CSGALNACT1 ZNF80 GREM1 SGPP2 BIN3 DPYSL5 CMTM5 DDX43 MBP HOXB2 CHST15 SMYD5 CELSR2 NUDT7 MMP25 MROH1 LRRC27 SERPINA4 C8orf33 PIEZO2 MTIF3 PTPRB BRCA1 ZNF480 SYNE1 APBA1 MC1R FAM110A DIP2C ADGRB3 MAD1L1 ZNF718

Column: Table1.xlsx-T1D-NT1D-Gene_Symbol
Genes (126): ADARB2 GAA UMODL1 ZNF282 POLR2D RGS6 DDX43 PPFIA4 MGMT GTF3C6 GNG7 ZNF8 GPT WDR45B APBA1 MYO1F PPP1R14C CLDN9 NPAS3 PRKCH LSP1 TSBP1 SMYD5 CYP2D6 OR2D2 ARHGEF7 NEDD9 MC1R RNF39 AHRR OR2H1 CDH10 AIRIM TMEM177 OPCML PCNT ACSF3 C8orf82 RPTOR ATP8B4 ANKRD46 SPICE1 DGKD TOLLIP KRT8 CTU2 DOK6 ARRB2 MC5R OXER1 SLC9A3 HAL ZNF215 RHBDD1 GSTM5 RNF4 RRBP1 CHORDC1 PEX14 PCDHGA4 RRAS2 HLA-DRB1 EFCAB9 SLC12A7 TBC1D16 PDXK SH3BP5 RUFY1 TLR3 LRP5 NFATC1 RNF169 PLXNC1 MYT1L ENO1 FIGLA RBM47 NYAP2 ANKLE2 MDN1 TPPP ADAP1 C16orf78 DPYSL5 CAMTA1 AMDHD1 ZMYND15 DDR1 TMCO1 FRMD4A GABRB1 ATP11A ESYT3 UTS2B HOXB2 CYP2E1 PCK1 ICMT PLPPR5 R3HDM4 CLCN7 PRSS41 PTDSS2 GCK GRK7 MRI1 MAD1L1 PTPRB LMF1 CD101 CD164 PIK3CD TBCD KRT80 UBOX5 MACROD2 CDK14 ANXA11 OR10A4 PTX4 CUX1 DIP2B SULT1C2 CHST15 SKAP1 DCPS

Column: Table1.xlsx-NT1D-C-Gene_Symbol
Genes (85): ETFA BLK THBS4 MICOS10-NBL1 FAM47E ZDHHC14 LYG2 RPTOR ZNF329 SYNPR ADAMTS17 ADARB2 MYH11 HLA-DRB1 MRGPRF CD101 HLA-DPA1 ATP8B4 SLN VIRMA PRR4 DRC1 DIP2B CLCN7 MICAL1 TSBP1 SLC12A7 HDAC4 APOL2 SLC9A3 CSMD1 ZCCHC7 ITSN1 ARHGEF10 PRKCE RAB29 BRD3OS CYP2W1 INSYN2A MYO15A ZNF232 PRKAG2 PTDSS2 TMEM177 ANKRD55 ERCC6 SULT1C2 PRR12 SSUH2 KCNIP2 PERM1 ARID1B DOCK5 PNLDC1 POLR2D KPNA4 CFD RNF39 SACK1A KRTAP5-5 PSD3 KIF1B FDFT1 NECAB3 SAMD11 TIMP2 NAP1L5 EPHB1 RUFY1 OPCML BCAS4 OSCAR HMGA2 KIF24 HCN2 SLC1A6 CDK14 PM20D1 PXK LOXL3 SDK1 ZNF217 PRSS41 PRKG1 MYT1L

Column: Table2.xlsx-t1d_vs_control-Assay
Genes (31): PLXNA4 FKBP1B CDSN MPIG6B AXIN1 IDS ADA STX8 CXADR HLA-DRA CLEC4A TBC1D5 EDAR NTF3 CD40LG CASP2 CD84 DBNL SCGB3A2 CCL28 GZMA SKAP2 TNFSF12 EGF KYNU SLAMF1 ITGA6 TIMP3 BTN3A2 DNAJA2 PDLIM7

Column: Table2.xlsx-nt1d_vs_control-Assay
Genes (18): CLEC4G CD276 IRAK1 ENAH SPINK4 LTBR EPCAM AOC1 LY6D TPSAB1 IL3RA DNER ADGRE2 TNFRSF13B ITGA11 AGRN NTF3 REG4

Column: Table2.xlsx-t1d_vs_nt1d-Assay
Genes (20): CD40 NFASC CXADR AOC1 ENPP5 ITGA11 SCG3 DPP10 DNER ACTN4 CCL11 HLA-DRA CSF3 NME3 ADA ERBB3 CRIM1 IDS CCL17 F2R
